Source: Rummagene, which extracts columns of genes from supplementary tables. Genes are given as human symbols even where the study used another organism, and not in the table's order.

Genes (55): CKM, EDNRA, TCAP, KRT33A, PPARG, VIT, ACTN2, FABP12, IGFBP2, CACNA1S, KRT33B, C1QC, MT4, PHC2, SLC5A9, HOXA3, TTN, STRA6, MMP9, MYBPC1, CFB, TTC29, MYL11, ACTA1, MMP1, CHI3L1, GATM, APOC1, TMEM144, ATP2A1, KRT13, RASSF6, CRYBB1, PLP1, C3, HBE1, SLC39A4, PLAT, FBXO2, KRT34, MYL1, SIX1, KRTAP11-1, ACSL5, PTGS2, VIL1, KRT31, TNNT3, CIDEA, SPEG, PGAM2, NOS2, KRT26, PRR9, MB
Column: bjvm-48-e004025.nxml-Table_1-Gene_Official_Symbol

Genes (20): SHISA5, AMIGO2, MLXIPL, ESM1, DEFB1, PTGS2, FBN1, PBX1, GAL, GATM, DEPDC5, SOD1, GPR157, ITPRID2, LRRC8D, SERGEF, CCL8, RARRES2, IGF2, MYL1
Column: bjvm-48-e004025-suppl-gt01.pdf-0-Unnamed_1

Genes (15): PLAT, ERAS, GATM, ABHD5, NSMF, TEX2, DAB2, CCL14, CLIC3, TMEM47, CSTA, CERS3, TMEM45A, KRT2, FABP3
Column: bjvm-48-e004025-suppl-gt01.pdf-1-SECISBP2L

Genes (20): SERPINB5, TGFB2, HPGD, ENPP3, PLCG2, PPM1L, IL13RA2, CXCL8, APOE, AZGP1, ELOVL4, ABCA12, PGAM2, TNFRSF18, DIPK1B, KRT12, MMP1, TTYH1, BAMBI, ENO3
Column: bjvm-48-e004025-suppl-gt01.pdf-2-Unnamed_0

Genes (17): CCL24, KRT33B, TP73, SCD, MUC15, RCN1, TMEM47, GMDS, LAMC2, SNCA, SEMA5A, CTH, NEK6, KLF3, EMX2, CPXM1, HCAR2
Column: bjvm-48-e004025-suppl-gt01.pdf-3-CASK

Genes (19): MS4A7, RSPO3, SOSTDC1, CARM1, MSRB1, DUSP6, KCTD4, TFCP2L1, GUCY1A2, BEND3, EGFR, IRAG2, ABCA1, ETV1, SCGB1A1, DPP4, DAAM1, KIAA0513, PGAM2
Column: bjvm-48-e004025-suppl-gt01.pdf-4-ZSCAN10

Genes (16): FETUB, GNG13, TPPP, DUSP14, ARHGEF28, LY6D, SLC39A8, SLC7A5, ATP2A1, NMT2, DLC1, RAB19, ACKR4, NIBAN1, ELAPOR1, GMDS
Column: bjvm-48-e004025-suppl-gt01.pdf-5-KRT1

Genes (12): MARCHF3, CRLF1, DSG1, CGREF1, ART3, CLCN2, PYCARD, PDGFA, FMO2, TMEFF2, ADORA1, MMP7
Column: bjvm-48-e004025-suppl-gt01.pdf-6-Unnamed_0

Genes (18): SLC9B1, DLG2, BLMH, CXCL10, MYOM1, ART3, GGT1, RNASE4, KLK9, GALNT14, MMP16, KRT73, ACTA1, IL20RB, TCP11L2, DNAI1, VLDLR, POSTN
Column: bjvm-48-e004025-suppl-gt01.pdf-7-Unnamed_0

Genes (11): LGALS9, DDIT4L, ATP12A, C4BPA, QPCT, ACTA1, VIT, GDPD2, ABI3BP, TMEM200A, CDSN
Column: bjvm-48-e004025-suppl-gt01.pdf-8-Unnamed_0

Genes (18): MUC4, C3, SLC5A1, ICAM1, VIL1, APOL5, TGM5, RASSF6, ELOVL1, ADAMTSL3, SLC26A4, ABI3BP, MYL7, CREB5, FETUB, C1QC, KRT25, BPI
Column: bjvm-48-e004025-suppl-gt01.pdf-9-Unnamed_0

Genes (15): MAPT, APOE, RHOU, AK8, ASB9, CHRDL2, FAM135A, PAX6, KRT35, SLC11A1, CDH13, BPI, UBE2D3, HSD17B14, CES1
Column: bjvm-48-e004025-suppl-gt01.pdf-10-ACTA1

Genes (16): CKM, APOC1, CHRDL1, LMOD2, GNB3, TGFBR3, FBXO27, PPP2R2B, SERPINB5, FNIP2, FCER1G, EPHX3, PINLYP, KLK1, NTRK2, CHL1
Column: bjvm-48-e004025-suppl-gt01.pdf-11-Unnamed_0

Genes (16): CCL21, TMEM54, BCAR3, PLP1, CFH, KRTAP11-1, PAQR5, ESYT3, MYRFL, ABHD15, MEDAG, SAA1, KHDRBS3, FBXO45, WDFY1, NMT2
Column: bjvm-48-e004025-suppl-gt01.pdf-12-Unnamed_0

Genes (16): KLRD1, FAM162B, B4GALNT4, RAPGEF4, GALNT14, IGF2, HJV, C4BPA, SPTLC3, MMRN1, SH3BGRL2, TCEAL5, LGALS9, ACER1, FRZB, EREG
Column: bjvm-48-e004025-suppl-gt01.pdf-13-ANGPT2

Genes (14): COL12A1, PLEKHH1, SLC13A2, DAPL1, YOD1, OSR2, TCHH, OAS2, CIDEA, DMD, RHBG, ITPRID2, TRH, MMP3
Column: bjvm-48-e004025-suppl-gt01.pdf-14-KLK10

Genes (13): CDH13, SLURP1, MT4, STC1, FN3K, SERPINA9, POSTN, SCG5, LIMD2, VIT, RBP4, KRT31, AP3B2
Column: bjvm-48-e004025-suppl-gt01.pdf-15-TFF1

Genes (17): CP, BPIFC, FGFR1, EHD2, BARX2, KANK1, SLC38A10, VNN1, BCL2A1, CCDC80, MYL1, CCL3, ZNF215, EMP1, SNX29, TMEM190, DUSP14
Column: bjvm-48-e004025-suppl-gt01.pdf-16-RPSA

Genes (16): CYRIA, GNMT, CA8, MYOZ1, ALDH3A2, TTC16, ACTA1, SLC16A6, RHOU, PRR9, TMEM184A, RFPL4B, CASK, HOXA6, FGL1, HAL
Column: bjvm-48-e004025-suppl-gt01.pdf-17-CPA4

Genes (16): MYPN, OTUD5, RDH16, PTGS1, ACTA1, SPDEF, ARSF, HPGDS, SAA1, TPM1, LIPA, CD248, CXCL8, MYOZ1, RASD2, FRMD4A
Column: bjvm-48-e004025-suppl-gt01.pdf-18-RIMKLB

Genes (15): RBP4, MX1, WFDC5, PI15, HSF4, GJB4, BMAL1, TLR1, MAP2, RDH12, GPRASP2, CD86, MYH8, SLC31A2, CXCL10
Column: bjvm-48-e004025-suppl-gt01.pdf-19-EDN1

Genes (17): C2, ROBO3, OSBPL1A, PALM2AKAP2, TMEM144, BMX, CACNA1S, KIF12, TCAP, KLK4, FAM241B, CD38, ATP6V1C2, FXYD6, DCN, MGST1, PAX6
Column: bjvm-48-e004025-suppl-gt01.pdf-20-Unnamed_0

Genes (20): EPHB2, ELF5, TGFB2, CD3D, ANKRD2, DAAM1, MYEF2, MMP9, KRT34, HPN, SLC3A2, FBXO2, TMEM79, MMP27, CRTAC1, PPARG, CISD3, TAL1, HPX, TCAP
Column: bjvm-48-e004025-suppl-gt01.pdf-21-ACP3

Genes (24): CRYM, GPX3, GATM, HSPA2, MGST1, GIMAP8, SCN9A, CA4, LIPH, ITGA3, C3, AADAT, TECPR1, PDE6H, SIPA1L1, BFSP1, KCNS3, CCL21, C1QC, LTF, COL12A1, EMP1, TRAT1, HMGN2
Column: bjvm-48-e004025-suppl-gt01.pdf-22-Unnamed_0

Genes (15): BTBD8, MATK, EDNRA, ACSL5, CAPNS2, C1QB, ART3, CWH43, S100A14, KRT28, KRT27, GPC4, TCAP, FXYD6, PLA2R1
Column: bjvm-48-e004025-suppl-gt01.pdf-23-Unnamed_0

Genes (17): L1CAM, CD274, PLPP4, SLC6A1, MEIS1, ZNF750, GPX3, CTLA4, CCDC8, COX6A2, KCNK7, PPP1R14C, LRP2, KRT36, CCN3, CASP14, DSC1
Column: bjvm-48-e004025-suppl-gt01.pdf-24-LOC100683387

Genes (16): STAT4, BIRC3, LPAR1, GAN, SCD5, MYL11, KRT13, CHL1, MMP12, KRT12, CERS3, ENO3, SLC68A1, SERPINH1, MBOAT2, FCHO1
Column: bjvm-48-e004025-suppl-gt01.pdf-25-IL37

Genes (17): KRT10, MGST1, HSPA4L, SCEL, PAPLN, SERPINA12, MARCHF3, KLC3, SECISBP2L, POPDC3, KCNK2, COL6A1, CA13, SEMA3D, PLK3, TEX2, UNKL
Column: bjvm-48-e004025-suppl-gt01.pdf-26-C1QA

Genes (16): SERPINB5, FXYD6, IL36G, DMD, LDB2, FGL1, ABHD3, DLX5, PCP4, FOXN1, DBI, DEPDC7, KHDRBS3, AGPAT4, CFB, DPT
Column: bjvm-48-e004025-suppl-gt01.pdf-27-RGS19

Genes (15): IGFBP4, CD226, GRHL1, BMP2, ECSCR, ADGRB2, ABCC11, BBOX1, TMPRSS11D, ENO3, TREX2, NGEF, LAIR1, APBB2, SERPINE1
Column: bjvm-48-e004025-suppl-gt01.pdf-28-Unnamed_0

Genes (14): ELOVL6, LMOD2, OSBPL1A, LAMB1, TRIM69, PDLIM3, JAG2, AIF1, MX2, SNCA, TLE1, HSD17B14, HSPB3, IL13RA2
Column: bjvm-48-e004025-suppl-gt01.pdf-29-Unnamed_0

Genes (18): POF1B, ACTN2, MACROH2A2, PKDCC, ADORA2A, TWSG1, CLDN22, PKP2, ST3GAL6, RASGRP2, FKBP10, NECTIN4, SPTSSB, PLA2G4D, CD40, FGF1, KANK3, CLCN4
Column: bjvm-48-e004025-suppl-gt01.pdf-30-Unnamed_0

Genes (18): RARRES2, MB, PACSIN1, HPDL, CTSS, P2RY1, ALOX12B, ABHD12B, UNC93A, TPRG1, MXD1, CRYBB1, A2ML1, SBSN, NPPC, NTF3, GTSF1, FN1
Column: bjvm-48-e004025-suppl-gt01.pdf-31-IGFBP4

Genes (17): TINAGL1, SERPINB13, DLC1, SHC4, CABCOCO1, FABP12, SLC44A5, DUSP14, SLC5A9, GPR65, SCML2, MYL1, COMP, MAOB, MARCHF3, RBP4, MYBPC1
Column: bjvm-48-e004025-suppl-gt01.pdf-32-Unnamed_0

Genes (17): GFI1, KRT33A, KCTD16, MMP9, SLC12A4, SCD, ACKR1, FLRT3, BMP4, CD59, TACR1, ABCC5, NTRK2, FAM20A, SECISBP2L, SULT2B1, TGFBR3
Column: bjvm-48-e004025-suppl-gt01.pdf-33-Unnamed_0

Genes (15): ALDH3A1, CXCL8, FZD7, FHL1, MAOB, TNNT3, ACTA1, CA6, NPL, RAB11FIP1, RASGRP2, DNMT3L, CDH11, CCDC136, MYBPC1
Column: bjvm-48-e004025-suppl-gt01.pdf-34-Unnamed_0

Genes (18): EDNRA, ODAD4, DMKN, C3, SHISAL2A, CTNNAL1, MYZAP, EVA1C, PEG3, SERPINB12, NR1H3, STC1, EPHX3, RORA, SYNDIG1L, SACK1C, MFAP5, FN3K
Column: bjvm-48-e004025-suppl-gt01.pdf-35-TTC38

Genes (15): SPEG, IGSF11, TIMP3, ZG16, ARRDC5, SCN3A, TGM1, KRT26, TACR1, SLC6A6, TTC29, FRZB, SHOC1, ALPK2, SERPINB7
Column: bjvm-48-e004025-suppl-gt01.pdf-36-Unnamed_0

Genes (13): NOS2, HSPA2, TPPP3, SLC39A4, GNA14, LIPM, PTK7, PTGS1, SCARA5, SLC6A6, NPR3, APOE, ACTA1
Column: bjvm-48-e004025-suppl-gt01.pdf-37-ARHGEF18

Genes (20): GRHL3, CNFN, CIDEA, IZUMO4, HOXA7, IL36B, CYP1A2, BARX1, BHLHE41, PLAT, FN1, FXYD6, TNNI3, ENDOU, FGF1, VAV1, HSPB8, IL38, MYL1, TTYH1
Column: bjvm-48-e004025-suppl-gt01.pdf-38-ENPP1

Genes (14): GPRASP2, KRT19, MUSTN1, MOXD1, THSD1, DUSP6, PTHLH, UGGT2, HSPA2, GZMA, MSX2, CYP27C1, NCCRP1, APOC1
Column: bjvm-48-e004025-suppl-gt01.pdf-39-Unnamed_0

Genes (15): CD8A, PLPP4, KHDRBS3, PPARA, ACADVL, SNCA, FHIP1A, PHC2, TACSTD2, FBLIM1, MAP1B, CTNNAL1, BLMH, CTH, GGCT
Column: bjvm-48-e004025-suppl-gt01.pdf-40-ST6GALNAC2

Genes (16): LYVE1, FETUB, CFAP70, ST3GAL6, COL12A1, PKP1, HSPB8, F5, SERINC5, DMKN, NUAK2, CLDN4, ATP6V1C2, DMD, KRT71, NPR2
Column: bjvm-48-e004025-suppl-gt01.pdf-41-DSG1

Genes (16): DHDH, ADGRF4, BLMH, CCL27, EYS, VIL1, EDN2, LIPA, CD59, ACTA1, MSRB1, ESM1, MFAP3L, CXXC4, KCNS3, SIX1
Column: bjvm-48-e004025-suppl-gt01.pdf-42-SLC51A

Genes (11): KLK11, SDR16C5, RGS10, RYR2, VSIG8, SLC40A1, CCL4, IL36RN, NEK10, TMEM150C, LY6G6C
Column: bjvm-48-e004025-suppl-gt01.pdf-43-EPS8L1

Genes (14): THEM5, CHI3L1, HEMGN, GLDN, CRYM, CFH, NR1H3, PCDH19, VMO1, RPS6KB2, POSTN, BTBD8, IGFBP2, ZBP1
Column: bjvm-48-e004025-suppl-gt01.pdf-44-Unnamed_0

Genes (18): MYL11, REEP2, PPP2R2B, THBS4, SAA1, PIAS2, KRT13, TMEM130, MYOZ1, FN1, GDA, CA6, KLK8, SLC39A4, EPHA7, SKAP2, EDN1, SLC22A10
Column: bjvm-48-e004025-suppl-gt01.pdf-45-ABCB11

Genes (25): PDZRN3, MACC1, GDA, ADORA2A, KANK3, PLAUR, MYOZ1, NDP, TTN, KDM2A, SLC46A2, TIPE3, CPZ, ACSL5, HAPLN3, FRMPD1, CD55, LAMC3, ALOXE3, TIMP3, GTF2IRD1, HOXA3, SLC6A4, TCAP, FN1
Column: bjvm-48-e004025-suppl-gt01.pdf-46-PLSCR4

Genes (18): TCP11, FBXO2, EDN2, INHBA, SEMA3C, CD248, CCL23, ACP7, RANBP17, MYL11, KRT32, RGS4, ANKRD35, SLC12A4, CD160, DCN, STRA6, ESPN
Column: bjvm-48-e004025-suppl-gt01.pdf-47-PDZK1IP1

Genes (20): DMD, ADGRB1, GDPD2, TMEM144, RAB3IP, DPEP1, CRNN, GJB5, ITGBL1, FAM241A, DPT, OTUB2, GPR155, TMEM98, ACTA1, ZNF423, RAB27B, TCEAL3, DLK2, GAPDHS
Column: bjvm-48-e004025-suppl-gt01.pdf-48-Unnamed_0

Genes (19): TRPV6, DISC1, FABP3, HBE1, RORA, EGFR, PPP2R1A, CYBB, MYL1, SDR16C5, ALDH1A1, SHROOM3, GDPD2, ATP6V0A4, DGAT2, TSHR, SLC4A3, RNF144B, MEIS1
Column: bjvm-48-e004025-suppl-gt01.pdf-49-ARNTL2

Genes (13): FLRT3, HSPB8, MAPT, KLK8, KLK5, MYEF2, SFRP4, DPEP1, CNTLN, NCCRP1, RARB, CYP1B1, DLC1
Column: bjvm-48-e004025-suppl-gt01.pdf-50-Unnamed_0

Genes (5): CTSZ, HSD17B2, GLDC, C1QC, THSD1
Column: bjvm-48-e004025-suppl-gt01.pdf-51-Unnamed_0

Paper: PMC12700502
